Paper: PMC8042001 (part 1 of 2)
Gene lists read by software from the paper's tables and supplementary files (Rummagene). Names were converted to human gene symbols, whatever the organism studied; row order is not kept.

Column: 41467_2021_22300_MOESM9_ESM.xlsx-C1-C1_marker_gene
Caption: T cell clustering analysis for TNBC2–6 patients was described in Supplementary Results, Supplementary Data **6,**  Supplementary Data 6
Genes (221): ADAM19 ADD3 AHI1 ALOX5AP ANAPC16 ANKRD44 ANP32B ANXA5 APOBEC3H ARGLU1 ARL3 ARL6IP5 ARMH1 ARPC1B ARPC5 ATP5MC2 ATP5MF ATRX BBLN BIRC3 BRK1 BTLA CAMK1 CAPG CCDC167 CCDC50 CD2 CD200 CD226 CD247 CD4 CD40LG CD82 CD84 CDK6 CLEC2D CNIH1 COL9A2 CORO1B COTL1 CPM CTLA4 CTSB CXCL13 CXCR3 CYSLTR1 DBI DDT DDX17 DGKA DNAJB14 DNPH1 DOCK8 DUSP4 EBI3 EDF1 EED EID1 ELAPOR1 ELMO1 EMB EPS15 ETV6 ETV7 FABP5 FKBP1A FKBP5 FYB1 GADD45G GALM GMFG GNG4 GOLPH3 GPX1 GPX4 HLA-DPA1 HLA-DRB5 HMGB1 HMGN1 HMGN3 ICA1 IFNAR2 IGFBP4 IGFL2 IGFLR1 IL21 IL2RG IL6ST INPP4B INPP5F IQGAP1 ISCU ITGA4 ITGB1 ITM2A KAT6B KLRB1 LAT LBH LHFPL6 LIMS1 LMO4 LRBA LSP1 LUC7L3 LY96 MAF MAP4 MEAF6 METTL8 MICOS10 MIS18BP1 MPRIP MRPL57 MSI2 MSRA MTHFD2 MYCBP2 MYO7A N4BP2L2 NCF4 NCOR2 NDFIP2 NELL2 NFATC1 NFATC2 NHLRC3 NIBAN1 NMB NME3 NPDC1 NR3C1 NRDC NSD1 OAZ1 OGT OXNAD1 PAM PARP1 PDCD1 PDE3B PDE4DIP PDE7B PDIA6 PEBP1 PGAM1 PHPT1 PHTF2 PHYKPL PKIA PKM PNISR POLR2J3 PPM1M PPP1CC PRDX1 PRKAR1A PTMS PTPN13 PTPN7 PTPRC RAB11FIP1 RABGAP1L RBPJ RESF1 RILPL2 RNF19A S100A11 SEC11A SEC11C SERF2 SERPINE2 SESN3 SFXN1 SH2D1A SH3BGRL SH3BGRL3 SIRPG SKP1 SLA SLC9A9 SLF1 SLFN5 SMARCA2 SMCO4 SNX9 SPOCK2 SPTAN1 SRGN STAT1 STAT4 STING1 STMP1 THADA TIAM1 TIGIT TMEM120A TMEM167A TNFAIP8 TNFRSF18 TNFRSF25 TNFRSF4 TOX TOX2 TPI1 TRAF3IP3 TRAT1 TRPS1 TSHZ2 TSPO TTC14 UCP2 VDAC1 VOPP1 WDR83OS WNT10A YWHAQ ZBED2 ZC2HC1A ZMYM2 ZNF281

Column: 41467_2021_22300_MOESM9_ESM.xlsx-C2-C2_marker_gene
Caption: T cell clustering analysis for TNBC2–6 patients was described in Supplementary Results, Supplementary Data **6,**  Supplementary Data 6
Genes (326): ACP5 ACTA2 ACTB ADI1 AHSA1 AKIP1 AKIRIN2 ANKRD10 ANKRD37 APLP2 AQP3 ARID5B ARL6IP1 ARL6IP5 ARPC1B ASB2 ATOX1 ATP5F1E ATP5IF1 ATP6V0E1 B2M BATF BAX BCL2L1 BEX3 BIRC3 BRD2 BST2 BTG1 BTG3 CACYBP CALM3 CARD16 CASP1 CCM2 CCND2 CCNG2 CCR8 CD2 CD27 CD28 CD4 CD53 CD58 CD59 CD7 CD70 CD74 CD79B CD83 CDKN1A CDKN1B CDKN2A CFLAR CIMAP1B CISH CKLF CKS2 CLIC1 COL9A2 COMMD7 CORO1B COX17 COX5A COX8A COXFA4 CRADD CREB3L2 CREM CRTAP CSF1 CSK CSTB CTLA4 CTSA CTSB CTSC CUL9 CUTA CXCR3 CXCR6 DDIT4 DNAJA1 DNAJB1 DNAJB4 DNPH1 DOK2 DUSP1 DUSP10 DUSP16 DUSP2 DUSP4 DYNLL1 DYNLRB1 ECH1 EIF4A3 ELOVL5 ENO1 EPHX2 EPSTI1 ERI1 ETV7 F5 FAM110A FAS FCMR FCRL3 FKBP1A FOS FOXO1 FOXP3 FTL GADD45A GADD45B GADD45G GALM GAPDH GATA3 GBP2 GBP5 GCNT1 GK GLA GLRX GOLGA8B GPX1 GRINA GRSF1 GSTO1 GTF3C6 H3-3A HACD1 HERPUD1 HLA-A HLA-DMA HLA-DQA1 HLA-DRB1 HLA-DRB5 HLA-F HNRNPLL HOXB2 HPGD HS3ST3B1 HSP90AA1 HSP90AB1 HSPA1A HSPA1B HSPA8 HSPB1 HSPD1 HSPE1 HSPH1 HTATIP2 ICAM3 ICOS ID3 IER2 IER3 IFI6 IGFLR1 IKZF2 IKZF4 IL10RA IL12RB2 IL18R1 IL1R2 IL21R IL2RA IL2RB IL2RG IL32 INPP5F ISG15 ISG20 JPT1 JUNB KCNN4 LAIR2 LAT LAYN LDLRAD4 LEPROT LGALS1 LGALS3 LPXN LRRC61 LST1 LTA LTB LY6E MAF MAGEH1 MAN1A2 MAP1LC3A MAST4 MAT2B MICAL2 MRPL18 MRPS6 MX1 MYL6 MZB1 NABP1 NAMPT NCF4 NCOR2 NDUFB1 NDUFC1 NEDD9 NICOL1 NOP10 NPC2 NR4A1 NT5C NUDT5 OAS1 OAZ1 OTUD5 P2RY10 PARK7 PBXIP1 PCED1B PDE4B PELI1 PHACTR2 PHLDA1 PHPT1 PHTF2 PIM2 PKM PMAIP1 PMVK POLD4 POU2F2 PPM1G PPP1R15A PRDM1 PRDX1 PRDX2 PRDX5 PSAP PSMB8 PTTG1 RAB10 RAC2 RAP1A RBKS RGS1 RHBDD2 RHOC RNF187 RNF213 RPS27L RTKN2 S100A4 S100A6 SAMD9L SAMHD1 SAMSN1 SAT1 SDF4 SELL SELPLG SGMS1 SH2D2A SH3BGRL SIRPG SIT1 SKAP1 SLA SLAMF1 SNX5 SOCS1 SOCS3 SOD1 SOX4 SPATS2L SPCS1 SPOCK2 SQSTM1 STAM STAT1 STING1 STK17B SUMO2 SYNGR2 TBC1D4 TBC1D8 TENT5C TFRC THEM4 TIGIT TMEM154 TNFRSF18 TNFRSF1B TNFRSF4 TNFRSF9 TNIP1 TPI1 TPP1 TRAPPC1 TRIM69 TTC39C TTN TUBB4B TULP4 TXN TXNDC17 TYMP UBB UBC UCP2 UGP2 UQCR10 UXS1 VAMP8 VCP VMP1 WSB1 XAF1 YWHAB ZBTB38 ZC2HC1A ZFAND5 ZFP36 ZFP36L1

Column: 41467_2021_22300_MOESM9_ESM.xlsx-C3-C3_marker_gene
Caption: T cell clustering analysis for TNBC2–6 patients was described in Supplementary Results, Supplementary Data **6,**  Supplementary Data 6
Genes (240): ABI3 ACP5 ADGRE5 ADGRG1 AFAP1L2 AHSA1 ALOX5AP ANKRD37 ANXA5 APMAP APOBEC3C APOBEC3G APOBEC3H ARHGAP9 ARPC5L ATF3 BAG3 BCAS4 BHLHE40 BRD2 BST2 C12orf75 CACYBP CALR CBLB CCL3 CCL3L3 CCL4 CCL4L2 CCL5 CCND2 CD2 CD27 CD38 CD3D CD3E CD3G CD52 CD63 CD69 CD7 CD70 CD74 CD82 CD8A CD8B CD96 CD99 CDK2AP2 CDKN2C CHST12 CITED2 CKLF CKS2 CLEC2B CLIC1 CLIC3 CLSTN3 CMC1 CORO1A COTL1 CREM CRIP1 CSF1 CST7 CTSD CTSW CXCR4 CXCR6 CYCS DNAJA1 DNAJB1 DOK2 DRAP1 DUSP1 DUSP2 DUSP4 DUSP5 DYNLL1 EOMES FABP5 FAM3C FASLG FKBP1A FOSB FTL GABARAPL1 GADD45B GADD45G GALNT2 GAPDH GEM GFOD1 GLA GNLY GSTP1 GZMA GZMB GZMH GZMK H3-3B HAVCR2 HCST HLA-DMA HLA-DMB HLA-DPA1 HLA-DPB1 HLA-DQA1 HLA-DQB1 HLA-DRA HLA-DRB1 HOPX HSP90AA1 HSP90AB1 HSPA1A HSPA1B HSPA5 HSPA6 HSPA8 HSPB1 HSPD1 HSPE1 HSPH1 ID2 ID3 IDH2 IER2 IFI27L2 IFITM1 IFITM2 IFITM3 IFNG IKZF3 IL2RB ITGAE ITGB2 ITGB7 ITM2A ITM2C IVNS1ABP JAKMIP1 JMJD6 JUN JUNB JUND KLF10 KLF6 KLRD1 KPNA2 LAG3 LSP1 LY6E LYST MAPRE2 MGAT1 MRPL18 MSN NBL1 NDUFA3 NEDD9 NEU1 NKG7 NR4A1 NR4A2 OASL PARVG PAXX PDCD1 PHLDA1 PLAAT3 PLAAT4 PLEKHF1 PLPP1 PLSCR1 PPP1R15A PRDX5 PRDX6 PRF1 PSMB10 PSMB9 PSTPIP1 PTGER4 PTMS PTPN22 PTPN6 PTPN7 PTPRCAP PYCARD RAB27A RABAC1 RBPJ REEP5 RGCC RGS1 RGS2 RHOB RNF167 RUNX3 SAMD3 SAMSN1 SERTAD1 SGK1 SH2D2A SH3BGRL3 SIT1 SLA SLA2 SLC2A3 SLC7A5 SLF1 SNAP47 SQSTM1 SRGN SRI SRSF3 SRSF7 SUPT3H SYTL3 TAGAP THEMIS TIGIT TMSB4X TNFAIP3 TNFRSF9 TNFSF4 TNFSF9 TNIP3 TOX TSEN54 TUBA1A TUBA4A UBB UBC UBE2L6 XCL1 ZFAND2A ZFP36 ZFP36L1 ZNF331 ZNF683

Column: 41467_2021_22300_MOESM9_ESM.xlsx-C4-C4_marker_gene
Caption: T cell clustering analysis for TNBC2–6 patients was described in Supplementary Results, Supplementary Data **6,**  Supplementary Data 6
Genes (234): ABLIM1 ACTN1 ADTRP AIF1 ALKBH7 APBB1 APEX1 ARID5A ARRDC2 ATP6V1G1 BACH2 BBC3 BCL2 BEX2 BEX4 BNIP2 BNIP3 BTF3 BTG1 C12orf57 CAMK4 CCDC59 CCNG1 CCNI CCR7 CD48 CD55 CHMP7 COX4I1 CRTC3 CSDE1 CYTH1 CYTIP DCTN6 DDX21 DENND4A DHRS3 EEF1A1 EEF1B2 EEF1D EEF1G EEF2 EIF1 EIF1B EIF2A EIF2S3 EIF3E EIF3F EIF3H EIF3L EIF3M EIF4B EIF5A FAU FBL FCMR FHIT FLT3LG FNTA FOXP1 GCC2 GGNBP2 GIMAP7 GPR183 HBB HBP1 HIF1A HNRNPA1 IFNGR2 IL6ST IL7R KLF2 KLF3 KLHDC2 LDHB LDLRAP1 LEF1 LEPROTL1 LIMD2 MAL MAX MBNL1 MCUB MGAT4A MYC NACA NBEAL1 NDFIP1 NOP53 NOSIP NPM1 NSA2 OSER1 PABPC1 PABPC4 PCBP2 PDCD4 PDK1 PELI1 PER1 PHF1 PHF3 PIK3IP1 PIM1 PLAC8 PNRC1 PRMT2 R3HDM4 RAB30 RACK1 RASA3 RASGRP2 RCAN3 RCC1 RELB RICTOR RIPOR2 RNF114 RNF138 RNF145 RPL10 RPL10A RPL11 RPL12 RPL13 RPL13A RPL14 RPL15 RPL17 RPL18 RPL18A RPL19 RPL21 RPL22 RPL23A RPL24 RPL26 RPL27 RPL27A RPL28 RPL29 RPL3 RPL30 RPL31 RPL32 RPL34 RPL35A RPL36 RPL36A RPL37 RPL37A RPL38 RPL39 RPL4 RPL5 RPL6 RPL7 RPL7A RPL8 RPL9 RPLP0 RPLP1 RPLP2 RPS10 RPS12 RPS13 RPS14 RPS15 RPS15A RPS16 RPS18 RPS2 RPS20 RPS21 RPS23 RPS25 RPS27 RPS27A RPS28 RPS3 RPS3A RPS4X RPS5 RPS6 RPS7 RPS8 RPS9 RPSA RSL1D1 RSL24D1 S1PR1 SARAF SATB1 SBDS SCML1 SDCBP SEC62 SELL SERINC5 SF1 SGTB SH3YL1 SIRAL2 SLC25A6 SNN SNRPA1 SNX9 SSH2 ST13 STK17A SYF2 TBC1D15 TCF7 TGFBR2 TLE5 TMEM123 TMEM243 TMEM41B TOMM20 TOMM7 TPT1 TRAT1 TSC22D3 TXK TXNIP UBA52 UBE2B UBE2D3 UBXN1 UQCRB USP3 UXT WHAMM ZC3H7A

Column: 41467_2021_22300_MOESM9_ESM.xlsx-C5-C5_marker_gene
Caption: T cell clustering analysis for TNBC2–6 patients was described in Supplementary Results, Supplementary Data **6,**  Supplementary Data 6
Genes (259): AAK1 ABHD17A ADGRE5 ADGRG1 ADRB2 AGTPBP1 AHNAK AKNA ANXA1 ANXA6 APMAP APOL6 ARIH2 ARL4C ARPC2 ARPC5L ARRB2 ATG2A B4GALT1 BHLHE40 BIN2 C11orf21 C12orf75 C1orf21 C9orf78 CA5B CALM1 CALR CAPN2 CAST CCDC69 CCL5 CCND3 CCNH CD244 CD300A CD320 CD3G CD52 CD8A CD8B CD99 CDC25B CDK17 CDKN2D CEP78 CHST12 CLEC2B CLIC3 CMC1 COG3 CST7 CTSW CX3CR1 CYBA CYFIP2 DDX6 DGKD DGKZ DHRS7 DIP2A DNAJB6 DSTN EFHD2 EIF4A1 EMD EMP3 F2R FBXW5 FCGR3A FCRL6 FGFBP2 FGR FKBP11 FLNA FMNL1 GABARAPL1 GK5 GLIPR2 GNG2 GNLY GSTP1 GUK1 GZMA GZMB GZMH GZMM H1-2 H1-3 H1-4 HCST HERPUD2 HLA-B HLA-C HLA-DPB1 HLA-DRB5 HLA-E HOPX HSPA5 IDS IFITM1 IFITM2 IFITM3 IQGAP2 ISCA1 ITGA4 ITGAL ITGAM ITGB1 ITGB2 ITGB7 JAZF1 JUN KLF2 KLF3 KLRD1 KLRG1 LAIR2 LAMP1 LCP1 LGALS1 LILRB1 LIME1 LITAF LPCAT1 LYAR MAP3K8 MAPK1 MAPRE2 MATK MBP MCTP2 MED10 MED15 MMP24OS MRPL10 MSN MT-ATP8 MT-CO1 MT-CO2 MT-ND3 MT1E MT1F MT1X MT2A MTSS1 MYBL1 MYH9 MYO1F MYO1G NFATC2 NHERF1 NKG7 NR1D2 NSMCE3 ORAI1 P2RY8 PARP8 PATL2 PAXX PDIA3 PIK3R1 PIK3R5 PLAAT4 PLAC8 PLEK PPP1CA PPP2R2B PPP2R5C PPP3CC PRF1 PRKCB PRKCH PRMT2 PROK2 PRR5 PRSS23 PTGDR PTP4A2 PTPN4 PTPRA PTPRE PXN PYHIN1 RAB29 RAB2A RAB37 RAB5IF RAP1B RAP1GAP2 RASA3 RASGRP2 RASSF1 RBM3 RNF125 RNF166 RNPEPL1 RORA RPL21 RPL41 RPS29 RUNX3 S100A10 S100A4 S100A6 S1PR5 SAMD3 SERPINB6 SERTAD3 SH3BGRL3 SIGIRR SIPA1 SIRT2 SLA2 SLAMF7 SLC30A1 SLC75A1 SPN SPON2 SRRT SSBP4 STK10 STK38 STOM SUN2 SYNE1 SYNE2 SYNGR1 SYTL1 SYTL2 SYTL3 TAPBP TBX21 TFDP2 TGFB1 TGFBR3 TLE5 TPST2 TSC22D3 TSEN54 TSPAN32 TTC38 UAP1 UTRN VAMP2 VPS26B VPS37B WDR74 XBP1 YES1 YWHAQ ZAP70 ZBP1 ZBTB1 ZBTB7A ZEB2 ZFP36 ZNF683 ZYX

Column: 41467_2021_22300_MOESM9_ESM.xlsx-C6-C6_marker_gene
Caption: T cell clustering analysis for TNBC2–6 patients was described in Supplementary Results, Supplementary Data **6,**  Supplementary Data 6
Genes (235): ABLIM1 AKIRIN1 ANKRD12 ANXA1 AP3M2 ARF1 ARHGDIA ARID4B ARID5A ARRDC2 BAZ1A BAZ2A BBC3 BCL3 BCL7B BEX2 BNIP2 BTG1 BTG3 CAMK4 CAMLG CCNI CCR7 CD44 CD5 CD55 CD6 CDC42 CDC42SE2 CDKN1A CDKN2D CHD1 CLDND1 CSDE1 CSRNP1 CXCR4 CYLD CYTH1 DCTN6 DDIT3 DDX21 DDX24 DHRS3 DYNLT3 EEF1A1 EEF1B2 EEF1G EEF2 EIF1 EIF1B EIF2A EIF3L EIF5A ELF1 EML4 EMP3 ETF1 EZR FAM107B FAM177A1 FLT3LG FOXP1 FTH1 FXYD5 FXYD7 GABARAPL1 GPR183 GSPT1 HAUS3 HBB HBP1 HMGA1 HNRNPA0 HNRNPH3 HNRNPUL1 HSPA5 HSPA9 IDS IL23A IL7R ISCA1 ISG20 KDM6B KLF2 KLF3 KLF6 KRAS LDHB LEPROTL1 LMNA MACO1 MAL MAPK1IP1L MAX MBP MCUB MGAT4A MT1E MT2A NFKB1 NFKB2 NFKBIA NINJ1 NOP53 NOSIP NR1D2 NXT1 OSER1 P2RY8 PABPC1 PASK PBX4 PCBP2 PDCD4 PELI1 PER1 PHF1 PIK3IP1 PIK3R1 PIM3 PLK3 PNRC1 PPP1CB PRRC2C R3HDM4 RAB22A RALA RARA RASA3 RBM3 RBM38 RCAN3 RCC1 RELA RELB RHBDD2 RILPL2 RNASET2 RNF11 RNF126 RNF138 RNF145 RORA RPL10 RPL10A RPL11 RPL13 RPL13A RPL14 RPL17 RPL18 RPL19 RPL21 RPL22 RPL27 RPL27A RPL29 RPL3 RPL30 RPL32 RPL34 RPL35A RPL36 RPL36A RPL37 RPL38 RPL39 RPL4 RPL5 RPL7 RPL8 RPL9 RPLP0 RPLP2 RPS12 RPS13 RPS14 RPS16 RPS18 RPS2 RPS20 RPS23 RPS25 RPS27A RPS3 RPS3A RPS4X RPS5 RPS6 RPS8 RPSA RSL24D1 S1PR1 SARAF SBDS SELENOK SF1 SFPQ SGTB SIRAL2 SKIL SLC71A1 SMAP2 SMCHD1 SNRPA1 SRSF5 SSH2 STK17A STRAP TCF7 TICAM1 TLE5 TMEM123 TNFAIP3 TOM1 TOMM20 TPT1 TRAF1 TRAF4 TRAT1 TSC22D3 TTC39C UBE2B UBE2D3 USP16 USP3 USP36 VAMP2 WHAMM XBP1 YBX1 YIPF5 YPEL5 YTHDC1 ZFP36L2

Column: 41467_2021_22300_MOESM9_ESM.xlsx-C7-C7_marker_gene
Caption: T cell clustering analysis for TNBC2–6 patients was described in Supplementary Results, Supplementary Data **6,**  Supplementary Data 6
Genes (211): AHI1 AHSA1 ALOX5AP ARID5B ARL3 ARL6IP1 ARMH1 ATF3 BAG3 BANF1 BBLN BHLHE40 BIRC3 BRK1 BTLA CACYBP CALM2 CAPG CCDC167 CCDC50 CD2 CD200 CD4 CD40LG CD82 CD83 CD84 CHN1 CHORDC1 CITED2 CKS2 CNIH1 COL9A2 CORO1B COTL1 CPM CRIP1 CTLA4 CTSB CXCL13 CYSLTR1 DAD1 DBI DGKA DNAJA1 DNAJA4 DNAJB1 DNAJB4 DNPH1 DUSP1 DUSP2 DUSP4 DYNLL1 EBI3 EDARADD EGR1 EIF4A2 EIF5 ELAPOR1 ELMO1 ETV6 ETV7 FABP5 FBLN7 FKBP1A FKBP5 FOS FOSB GADD45B GADD45G GEM GK GLA GLUD1 GNG4 GPX1 GPX4 HDIP1 HMGN1 HNRNPLL HSP90AA1 HSP90AB1 HSPA1A HSPA1B HSPA4 HSPA6 HSPA8 HSPB1 HSPD1 HSPE1 HSPH1 ICA1 ID2 IER2 IER5 IFNG IGFBP4 IGFL2 IGFLR1 IL21 ISCU ITM2A JUN JUNB JUND KLF6 KLRB1 LHFPL6 LIMS1 LMNA LMO4 LRIF1 MAP1LC3A MAT2A MCL1 METTL8 MICOS10 MRPL18 MTHFD2 MYLIP NCF4 NCOA7 NDFIP2 NEU1 NFATC1 NFKBIA NICOL1 NMB NPDC1 NR3C1 NR4A1 OXNAD1 PAM PDCD1 PGAM1 PGM2L1 PHPT1 PKM PLIN2 PMAIP1 PPP1CC PPP1R10 PPP1R15A PPP1R2 PRDX1 PSTPIP1 PTMS PTPN13 RAB11FIP1 RABGAP1L RBPJ RGCC RGS1 RGS16 RGS2 RHOB RILPL2 RPL22L1 S100A11 SAMSN1 SEC11A SERF2 SERPINE2 SERPINH1 SERTAD1 SGK1 SH2D1A SIAH2 SIRPG SLA SLC20A1 SLC2A3 SLC9A9 SMARCA2 SMCO4 SMS SOCS1 SOD1 SQSTM1 SRGN STAT4 STING1 TAGAP TCP1 TIAM1 TIGIT TMEM167A TMSB10 TNF TNFAIP8 TNFRSF18 TNFRSF25 TNFRSF4 TNFSF8 TOX TOX2 TPI1 TRMT112 TSHZ2 TSPO TSPYL2 TUBB4B UBB UBC UCP2 VDAC1 YWHAQ ZBED2 ZC2HC1A ZFAND2A ZFP36L1

Column: 41467_2021_22300_MOESM9_ESM.xlsx-C8-C8_marker_gene
Caption: T cell clustering analysis for TNBC2–6 patients was described in Supplementary Results, Supplementary Data **6,**  Supplementary Data 6
Genes (102): ABHD5 ANKRD37 ANXA1 AQP3 AREG ARHGAP15 ARRDC3 ATF3 BRD2 BTG2 C1orf162 CD69 CD83 CDKN1A CITED2 CSKMT DDIT4 DNAJA1 DNAJB1 DNAJB4 DUSP1 DUSP2 EGR1 EIF4A2 EIF4A3 ERN1 FOS FOSB GADD45B GIMAP7 H2AC25 H2AX H3-3B HERPUD1 HEXIM1 HSP90AA1 HSP90AB1 HSPA1A HSPA1B HSPA6 HSPA8 HSPE1 HSPH1 ID2 ID3 IER2 IER3 IL7R JUN JUNB KLF2 LRIF1 MARCKSL1 MAT2A MCL1 MRPL18 MT1X MT2A MYADM MYLIP NCF1 NEU1 NFKBIA NFKBIZ NR4A1 ODC1 PNP PPP1R10 PPP1R15A RASD1 RBKS RGS16 RGS2 RHOB RIGI RPS12 RSRP1 SAT1 SCML4 SERTAD1 SGK1 SLC2A3 SOCS1 SOCS3 SOD2 SQSTM1 SRSF7 TC2N TNF TNFSF9 TOB1 TUBA1A TUBB2A TUBB4B UBB UBE2S YME1L1 ZFAND2A ZFP36 ZFP36L2 ZNF10 ZNF296

Column: 41467_2021_22300_MOESM9_ESM.xlsx-C9-C9_marker_gene
Caption: T cell clustering analysis for TNBC2–6 patients was described in Supplementary Results, Supplementary Data **6,**  Supplementary Data 6
Genes (113): ACAP1 AHNAK ANTKMT ANXA2R AOAH APMAP APOBEC3G ATM BIN2 BTN3A2 C12orf75 CAPG CCL4 CCL4L2 CCL5 CD300A CD52 CD63 CD7 CD8A CD8B CD96 CD99 CHD9 CHST12 CLDND1 CLEC2B CLIC3 CMC1 CRTAM CST7 CTSA CTSW CXCR3 CYBA DENND2D EOMES EVL FCRL6 FLOT1 GIMAP1 GIMAP4 GIMAP7 GLIPR2 GNLY GSTP1 GUK1 GZMA GZMB GZMH GZMK GZMM H1-4 HCST HLA-DPB1 HLA-DRB5 HOPX IFITM1 IFITM2 IFITM3 IL2RB ITGB2 ITGB7 ITM2C KLRC2 KLRC3 KLRD1 KLRG1 LCP1 LIME1 LYAR MAPK1 MATK MBP MT-CYB MT-ND3 MYL12A NCF1 NCR3 NHERF1 NKG7 NLRC5 NUCB2 PARP8 PAXX PIK3R1 PITPNC1 PLAAT3 PLAAT4 PLEK PRKACB PSME1 PTGDR PTPRCAP RAB24 RAB29 RAC2 RBL2 RGL4 SAMD3 SCML4 SHFL SLAMF7 STK17A STOM TBC1D10C TC2N TPST2 TSEN54 TSPAN32 XCL1 XCL2 ZNF683

Column: 41467_2021_22300_MOESM9_ESM.xlsx-C10-C10_marker_gene
Caption: T cell clustering analysis for TNBC2–6 patients was described in Supplementary Results, Supplementary Data **6,**  Supplementary Data 6
Genes (78): ANKRD36B ANXA1 AQP3 ARHGAP15 ATM C1orf162 CAMK4 CD40LG CD48 CD52 DDX17 DENND2D EEIG1 EMB EVL FLT3LG GIMAP1 GIMAP4 GIMAP5 GIMAP7 GSTK1 GZMK IL7R INPP4B ITM2B KLRG1 LDLRAP1 LPAR6 LTB LUC7L3 N4BP2L2 NCF1 NMRK1 NOSIP PASK PLAC8 RASGRP2 RBL2 RESF1 RIPOR2 RPL13 RPL13A RPL17 RPL18A RPL23A RPL27A RPL3 RPL30 RPL32 RPL34 RPL36 RPLP1 RPLP2 RPS10 RPS12 RPS18 RPS20 RPS25 RPS29 RPS6 S100A11 SCML4 SELL SH3BP5 SMDT1 STMN3 TC2N TCF7 THEM4 TIMP1 TMEM123 TMEM204 TNFAIP8 TPT1 TRAF3IP3 TTC14 TXNIP UBXN11

Column: 41467_2021_22300_MOESM9_ESM.xlsx-C11-C11_marker_gene
Caption: T cell clustering analysis for TNBC2–6 patients was described in Supplementary Results, Supplementary Data **6,**  Supplementary Data 6
Genes (146): AHNAK ANXA1 APOL3 AQP3 ARL4C BHLHE40 CAST CCNH CCR6 CD69 CDKN1A CERK CHD1 CLDND1 CRY1 CSRNP1 CXCR4 DDX21 DPP4 DYNLT3 EEF1A1 EEF1B2 EEF1G EEF2 EIF1 EIF3L EIF4A1 EIF4B EML4 ERN1 FAM177A1 FKBP11 FLT3LG FTH1 GABARAPL1 GNA15 GPR65 GZMK HNRNPUL1 HSPA5 IDS IFNGR1 IL7R IRF1 KLF3 KLRB1 KLRG1 KMT2E LMNA LYAR MAFF MGAT4A MT-CO3 MT-ND3 MT-ND4L MT-ND6 MT1E MT1F MT1X MT2A MYADM MYBL1 NBEAL1 NFKB1 NFKBIA NFKBIZ NINJ1 NOP53 NOSIP NR1D1 NR1D2 NSG1 NXT1 P2RY8 PABPC1 PARP8 PBX4 PCBP2 PDCD4 PDE4D PER1 PHF1 PIK3R1 PNRC1 RARA RBM3 RBM38 RELB RORA RPL10 RPL10A RPL11 RPL13 RPL14 RPL17 RPL18 RPL18A RPL21 RPL3 RPL34 RPL35A RPL36A RPL39 RPL4 RPL41 RPL5 RPL6 RPL8 RPL9 RPLP0 RPS10 RPS12 RPS13 RPS14 RPS18 RPS2 RPS21 RPS23 RPS27A RPS3 RPS3A RPS4X RPS5 RPS6 RPS8 RPSA S100A10 SATB1 SBDS SELENOK SKIL SLC25A6 SLC30A1 SLC7A5 TGFB1 TNFAIP3 TPT1 TRAF4 TSC22D3 TTC39C VIM WHAMM XBP1 YPEL5 ZFP36 ZFP36L2

Column: 41467_2021_22300_MOESM9_ESM.xlsx-C12-C12_marker_gene
Caption: T cell clustering analysis for TNBC2–6 patients was described in Supplementary Results, Supplementary Data **6,**  Supplementary Data 6
Genes (794): ABI3 ABRACL ACAA2 ACAT2 ACOT7 ACTB ACTG1 ACTL6A ACTN4 ACTR3 ACYP1 ADRM1 AK2 AKR1A1 ALYREF ANAPC11 ANLN ANP32A ANP32B ANP32E ANXA2 ANXA5 AP1M1 AP2S1 APOBEC3B APOBEC3C APOBEC3G ARHGAP11A ARHGAP11B ARHGEF39 ARL6IP1 ARL6IP6 ARPC1B ARPC2 ARPC5 ARPC5L ASF1B ASPM ATAD2 ATAD5 ATP1B3 ATP5F1C ATP5F1D ATP5F1E ATP5IF1 ATP5MC1 ATP5MC3 ATP5MF ATP5MG ATP5MJ ATP5MK ATP5PD ATP5PF AURKA AURKAIP1 AURKB BANF1 BARD1 BAX BAZ1B BCL2L12 BIRC5 BLOC1S1 BOLA3 BRCA1 BRCA2 BST2 BUB1 BUB1B BUB3 C11orf98 C12orf75 C21orf58 CACYBP CALM1 CALM2 CALM3 CALR CAP1 CAPZB CARHSP1 CBX1 CBX3 CBX5 CCDC124 CCDC167 CCDC18 CCDC34 CCL3 CCL4 CCL4L2 CCL5 CCNA2 CCNB1 CCNB2 CCNE2 CCNF CCT2 CCT5 CCT6A CD38 CD59 CD63 CD70 CD74 CD8A CD8B CDC20 CDC45 CDC6 CDCA2 CDCA3 CDCA4 CDCA5 CDCA7 CDCA8 CDK1 CDK2 CDK2AP2 CDK4 CDKN2A CDKN2C CDKN3 CDT1 CENPA CENPE CENPF CENPH CENPK CENPL CENPM CENPN CENPP CENPU CENPW CEP295 CEP55 CEP57 CFL1 CHAF1A CHAF1B CHCHD1 CHCHD2 CHEK1 CIAO2A CIP2A CISD3 CKAP2 CKAP2L CKAP5 CKLF CKS1B CKS2 CLIC1 CLN6 CLSPN CLTA CMC2 CNTRL COMMD4 COMTD1 COPE CORO1A COTL1 COX17 COX20 COX5A COX5B COX6A1 COX6B1 COX6C COX7A2 COX7B COX8A COXFA4 CRIP1 CSNK2B CSTB CTSC CTSW CXCR3 CYB5A CYB5B CYC1 DAZAP1 DBI DCPS DCTN3 DCTPP1 DCXR DDB2 DDX11 DDX39A DECR1 DEK DEPDC1B DHFR DIAPH3 DLGAP5 DNAJC15 DNAJC8 DNAJC9 DNMT1 DNPH1 DPM2 DPY30 DRAP1 DSCC1 DSN1 DTL DTYMK DUSP23 DUT DYNC2I2 DYNLL1 DYNLT2B E2F1 E2F8 EBP ECT2 EEF1E1 EIF2S2 EIF4A3 EIF4EBP1 ELAVL1 ELOB ELOC ENO1 ERH ESCO2 ETFB EXOSC8 EZH2 FABP5 FAM111A FAM111B FANCD2 FANCG FANCI FANCL FASLG FBXO5 FDPS FEN1 FIBP FKBP1A FN3KRP FOXM1 GAPDH GBP1 GGCT GGH GINS2 GLO1 GMNN GNAI2 GNG5 GPAA1 GSTM1 GSTO1 GSTP1 GTF2A2 GTF3C6 GTSE1 GUSB GZMA GZMB H1-2 H1-3 H1-4 H1-5 H2AC11 H2AC12 H2AC13 H2AC14 H2AC16 H2AC17 H2AC4 H2AX H2AZ1 H2AZ2 H2BC9 H3-3A H3C2 H3C3 H3C8 H4C3 H4C8 HACD3 HADH HAT1 HAUS4 HAVCR2 HCFC1R1 HELLS HINT2 HIRIP3 HJURP HLA-DMA HLA-DPA1 HLA-DPB1 HLA-DQA1 HLA-DQB1 HLA-DRA HLA-DRB1 HLA-DRB5 HMGB1 HMGB2 HMGB3 HMGN1 HMGN2 HMGN3 HMMR HNRNPA2B1 HNRNPA3 HNRNPAB HNRNPD HNRNPF HNRNPR HP1BP3 HPRT1 HSBP1 HSD17B10 HSP90AA1 HSP90B1 HSPA8 HSPD1 HSPE1 IAH1 ID3 IDH2 IER3IP1 IFI16 IFI27L1 IFI27L2 IFI6 IFNG IFT25 IKBIP IL2RA ILF2 INCENP ITGAE ITGB1BP1 ITGB3BP ITM2A ITM2C JPT1 KDELR2 KIF11 KIF14 KIF15 KIF20A KIF20B KIF22 KIF23 KIF2C KIF4A KIFC1 KNL1 KNSTRN KPNA2 KPNB1 LAG3 LAGE3 LAMTOR2 LBR LCP1 LDHA LGALS1 LIG1 LMNB1 LMNB2 LRR1 LRRC45 LSM2 LSM3 LSM4 LSM5 LSM6 LSM7 LSP1 LY6E MACROH2A1 MAD2L1 MAD2L2 MAGOH MAGOHB MANF MAT2A MAZ MCM10 MCM2 MCM3 MCM4 MCM5 MCM6 MCM7 MCRIP1 MDH1 MEA1 MELK MESD MICOS10 MIF MIS18A MIS18BP1 MKI67 MLEC MND1 MPC2 MPDU1 MRPL11 MRPL13 MRPL14 MRPL17 MRPL20 MRPL27 MRPL28 MRPL41 MRPL51 MRPL52 MRPL57 MRPS11 MRPS16 MRPS26 MT-CO1 MT-ND5 MTFR2 MTHFD1 MTHFD2 MTLN MXD3 MYBL2 MYCBP MYL6 MYL6B MZT1 MZT2A MZT2B NAA38 NABP2 NAP1L1 NASP NCAPD2 NCAPD3 NCAPG NCAPG2 NCAPH NCAPH2 NDC80 NDUFA1 NDUFA11 NDUFA12 NDUFA13 NDUFA2 NDUFA6 NDUFAB1 NDUFAF3 NDUFB1 NDUFB10 NDUFB11 NDUFB2 NDUFB3 NDUFB4 NDUFB6 NDUFB7 NDUFC1 NDUFS5 NDUFS6 NDUFS7 NDUFS8 NDUFV2 NEDD8 NEIL3 NENF NFATC2IP NHP2 NME1 NME2 NONO NOP10 NOP56 NRM NSD2 NUCKS1 NUCLEOLIN NUDC NUDT1 NUDT21 NUDT5 NUF2 NUP210 NUP37 NUSAP1 NUTF2 OAZ1 OIP5 ORC6 P4HB PA2G4 PAFAH1B3 PAICS PAQR4 PARK7 PARP1 PBK PCLAF PCMT1 PCNA PDAP1 PDCD1 PDCD5 PDIA6 PET100 PFDN6 PFN1 PGAM1 PGP PHB1 PHF19 PHPT1 PIN1 PKM PKMYT1 PLK1 PLK4 PLP2 PLSCR1 PMVK PNKD POC1A POLD1 POLD2 POLD3 POLQ POLR2E POLR2I POLR2K POLR2L POLR3K POMP POP7 PPA1 PPDPF PPIA PPIB PPIH PPM1G PPP1CA PPP4C PRC1 PRDX1 PRDX2 PRDX3 PRDX5 PRDX6 PRELID1 PRIM2 PRKDC PSIP1 PSMA2 PSMA3 PSMA4 PSMA5 PSMA6 PSMA7 PSMB1 PSMB10 PSMB2 PSMB3 PSMB6 PSMB8 PSMB9 PSMC3 PSMD14 PSMD8 PSME2 PSMG1 PSMG2 PTBP1 PTGES3 PTMA PTMS PTPN6 PTPN7 PTTG1 PXMP2 PYCARD RAB27A RAB5IF RAB8A RAC1 RAC2 RACGAP1 RAD21 RAD23A RAD51 RAD51AP1 RAD51C RAD54L RALY RAN RANBP1 RBBP4 RBBP7 RBBP8 RBM17 RBM8A RBPJ RBX1 RCCD1 RECQL RECQL4 RER1 RFC2 RFC3 RFC4 RFC5 RFWD3 RHEB RHNO1 RHOA RMI2 RNASEH2A RNASEH2B RNASEH2C RNF187 ROMO1 RPA1 RPA2 RPA3 RPL22L1 RPL26L1 RPL39L RPS27L RRM1 RRM2 RRP7A RSRC1 RTN3 RUVBL2 S100A11 SAC3D1 SAE1 SARNP SCCPDH SDF2L1 SEC61B SELENOH SERBP1 SERF2 SET SF3B4 SGO1 SGO2 SH3BGRL3 SHCBP1 SHMT2 SIT1 SIVA1 SKA1 SKA2 SKA3 SLBP SLC1A5 SLC25A5 SLC43A3 SLIRP SMC1A SMC2 SMC3 SMC4 SMS SNRNP25 SNRPA SNRPB SNRPC SNRPD1 SNRPD3 SNRPE SNRPF SNRPG SNX10 SOD1 SPAG5 SPATS2L SPC24 SPC25 SPCS2 SPCS3 SRI SRM SRP14 SRP9 SRSF2 SRSF3 SSBP1 SSNA1 SSRP1 STIP1 STMN1 STOML2 SUB1 SUMO2 SUMO3 SUPT16H TACC3 TAF15 TALDO1 TCF19 TEDC1 TESC TEX30 TFDP1 THOC3 TIMELESS TIMM10 TIMM8B TK1 TMEM106C TMEM109 TMEM14A TMEM14C TMEM160 TMEM258 TMPO TMSB10 TMSB4X TMX1 TNFRSF9 TOMM5 TOP2A TOPBP1 TOR3A TPGS2 TPI1 TPM3 TPM4 TPX2 TRAPPC1 TRIP13 TRMT112 TROAP TTF2 TUBA1B TUBA1C TUBA4A TUBB TUBB4B TUBG1 TXN TXNDC17 TYMP TYMS UBE2A UBE2C UBE2I UBE2L3 UBE2L6 UBE2N UBE2S UBE2T UBL5 UHRF1 UNG UQCC2 UQCR10 UQCRC1 UQCRH UQCRQ USP1 VDAC1 VDAC3 VIM VPS29 VRK1 WDHD1 WDR1 WDR76 XPO1 XRCC5 YBX1 YEATS4 YIF1B YWHAE YWHAH YWHAQ ZBED2 ZDHHC12 ZGRF1 ZNF367 ZNF706 ZWINT

Column: 41467_2021_22300_MOESM9_ESM.xlsx-C13-C13_marker_gene
Caption: T cell clustering analysis for TNBC2–6 patients was described in Supplementary Results, Supplementary Data **6,**  Supplementary Data 6
Genes (638): ABRACL ACOT9 ACP5 ACSL4 ACTB ACTG1 ACTN4 ACTR1B ACTR3 ADORA2A ADRM1 AHSA1 AHSP AK2 AKIRIN2 AKR1A1 ALDOA ANKRD10 ANKRD37 ANP32A ANP32E ANTKMT ANXA2 ANXA6 APOBEC3C APRT ARF4 ARF6 ARHGEF2 ARID5B ARL6IP5 ARPC1B ARPC2 ASB2 ASXL1 ATF3 ATF5 ATIC ATOX1 ATP5F1B ATP5MC1 ATP5MC3 ATP5MF ATP5PF ATP6V0E1 AURKAIP1 BAG3 BANF1 BATF BBLN BCL2L1 BCL3 BEX3 BID BIRC3 BRD2 BST2 BTG3 BZW1 C1QBP CACYBP CALM2 CALM3 CALR CAP1 CARD16 CASP1 CAVIN3 CCDC167 CCL22 CCND2 CCR6 CCR8 CCT3 CCT4 CCT5 CCT6A CD2 CD27 CD28 CD4 CD58 CD59 CD7 CD70 CD74 CD79B CD80 CD82 CD83 CDC37 CDIP1 CDK2AP2 CDKN1A CFLAR CHMP2A CHMP4B CHORDC1 CIAO2B CIMAP1B CISD2 CISD3 CKLF CKS2 CLEC2D CLEC7A CLIC1 CLTA COA4 COPE CORO1A CORO1B COX17 COX20 COX5A COX5B COX6A1 COX7A2 COX7B COX8A COXFA4 CRADD CREM CSF1 CSK CSRNP1 CSTB CTLA4 CTNNA1 CTNNB1 CTSB CTSC CUL9 CUTA CXCR3 CXCR6 CYB5A CYBA CYC1 DCPS DCTPP1 DDIT4 DDX39A DESI1 DNAJA1 DNAJC15 DNPH1 DOK2 DUSP16 DUSP2 DUSP4 DUSP5 DYNLL1 EBI3 EBNA1BP2 EDF1 EED EEF1E1 EFHD2 EIF4A3 EIF4E EIF4G2 EIF5 EIF5A EIF6 ELOC EML2 EMP3 ENO1 ENTPD1 EPOP EPSTI1 ERH ETV7 EZR F5 FAM110A FAM174C FANK1 FAS FCRL3 FERMT3 FHL3 FIRRM FKBP1A FKBP2 FMNL1 FOS FOSB FOSL2 FOXP3 GADD45A GADD45B GADD45G GALM GAPDH GATA3 GBP2 GBP5 GCNT1 GEM GK GLRX GLUD1 GNA15 GNG2 GNG5 GOT2 GPATCH4 GRAMD1A GRB2 GRINA GRSF1 GSTO1 GTF3C6 H3-3A H3-3B HACD1 HAPLN3 HDAC7 HERPUD1 HLA-A HLA-DQA1 HLA-DRB1 HLA-DRB5 HLA-F HM13 HMGCS1 HNRNPA2B1 HNRNPA3 HNRNPAB HNRNPC HNRNPLL HSBP1 HSD17B10 HSP90AA1 HSP90AB1 HSP90B1 HSPA1A HSPA1B HSPA5 HSPA8 HSPB1 HSPD1 HSPE1 HSPH1 HTATIP2 HYOU1 ICAM1 ICOS ID2 ID3 IER2 IER3 IER5 IFI35 IFI44L IFI6 IGF2R IGFLR1 IKBKE IKZF2 IKZF4 IL12RB1 IL12RB2 IL18R1 IL1R1 IL1R2 IL21R IL2RA IL2RB IL2RG IL32 IL4I1 ILF2 ILK INPP5F INSIG1 IRF4 IRF5 IRF7 ISG15 ISOC2 ITPA IZUMO4 JPT1 JUNB KCNN4 KDM6B KLF10 LAIR2 LAP3 LAPTM4B LASP1 LAYN LBH LDHA LDLRAD4 LGALS1 LGALS3 LMAN1 LMCD1 LMNA LRRC32 LRRC61 LSM2 LSP1 LST1 LTA LTB LY6E LY75 MAGEH1 MANF MAP1LC3A MAP2K3 MAST4 MAT2A MBOAT7 MDFIC MDH1 MICAL2 MIF MPDU1 MRPL14 MRPL17 MRPL18 MRPL20 MRPL28 MRPL32 MRPL4 MRPL51 MRPL52 MRPS12 MRPS6 MRPS7 MRTO4 MSI2 MTHFD2 MVP MX1 MYL6 MYO1G MZB1 NABP1 NAMPT NCF4 NCOR2 NDFIP1 NDFIP2 NDUFA13 NDUFA6 NDUFAB1 NDUFAF3 NDUFB1 NDUFB2 NDUFB6 NDUFB7 NDUFC1 NDUFS6 NEDD9 NFAT5 NFKB1 NFKB2 NFKBIA NFKBID NFKBIE NFKBIZ NHP2 NICOL1 NINJ1 NINJ2 NME1 NME2 NOLC1 NOP10 NOP16 NOP58 NPTN NR4A1 NR4A2 NR4A3 NSF NT5C NUCLEOLIN NUDC NUDT5 NUTF2 OAS1 OAZ1 ODC1 ORMDL2 OTUD5 PARK7 PBX4 PDCD5 PDCD6 PDGFA PDIA6 PEA15 PELI1 PFDN2 PFDN6 PFN1 PGAM1 PGK1 PHB1 PHLDA1 PHLDA2 PHPT1 PIM2 PIM3 PKM PLK3 PLP2 PMAIP1 PMVK POLR2E POLR2K POLR2L POMP POU2F2 PPA1 PPIA PPIB PPIF PPP1CA PPP1R10 PPP1R15A PRDM1 PRDX1 PRDX2 PRDX3 PRDX4 PRDX5 PRELID1 PRMT1 PRNP PSMA2 PSMA4 PSMA5 PSMA6 PSMA7 PSMB1 PSMB2 PSMB3 PSMB6 PSMB8 PSMB9 PSMC4 PSMC5 PSMD11 PSMD8 PSME2 PTGES3 PTMA PTP4A3 PTPN6 PTPN7 PTTG1 RAB10 RAB11FIP1 RAC1 RAC2 RAN RANBP1 RBBP8 RBKS RBM8A RBX1 REL RER1 REXO2 RFTN1 RGCC RGS1 RHBDD2 RHEB RHOC RHOG RHOH RILPL2 RNF187 ROMO1 RPA3 RPL22L1 RPS27L RRP7A RTKN2 S100A4 S100A6 SAMSN1 SAR1B SAT1 SCO2 SDC4 SDF2L1 SDF4 SEC11C SEC14L1 SEC61B SEC61G SELENOH SEMA7A SERBP1 SERPINB9 SERTAD1 SFPQ SFT2D1 SGPP2 SH2D2A SHMT2 SIRPG SIT1 SLA SLAMF1 SLC1A5 SLC25A3 SLC3A2 SLC7A5 SLCO4A1 SLIRP SMS SNRPB SNRPD1 SNRPE SNRPG SNU13 SNX10 SNX5 SNX9 SOCS1 SOCS3 SOD1 SOX4 SPATS2L SPCS1 SPOCK2 SQOR SQSTM1 SRA1 SRGN SRM SRSF2 SRSF3 SRSF7 STAM STAMBPL1 STAT1 STAT3 STAT5A STING1 STIP1 STX11 SUB1 SUMO2 SURF4 SYNGR2 SZRD1 TAGLN2 TAP1 TBC1D4 TBX21 TCP1 TCTN3 TFRC TIAM1 TIGIT TIMM10 TIMM13 TIMM8B TIMP1 TM2D3 TMED9 TMEM208 TMEM258 TNF TNFAIP3 TNFRSF18 TNFRSF1B TNFRSF4 TNFRSF8 TNFRSF9 TNIP1 TNIP2 TNIP3 TOP1 TPI1 TPM4 TPMT TRAF1 TRAF3 TRIB1 TRIM69 TRMT112 TSPAN5 TSPYL2 TUBA1B TUBA1C TUBB TUBB4B TXN TXNDC17 TYMP UBASH3B UBB UBC UBE2N UBL5 UCP2 UQCC2 UQCRQ USP12 UXS1 VASP VCP VDAC1 VDR VMP1 VSIR WARS1 WNT10A WSB1 XAF1 YIF1A YME1L1 YWHAE YWHAG ZBED2 ZBTB32 ZC3H12A ZFAND5 ZFP36 ZFP36L1 ZNF331 ZNF593 ZNF706 ZNRD2

Column: 41467_2021_22300_MOESM9_ESM.xlsx-C14-C14_marker_gene
Caption: T cell clustering analysis for TNBC2–6 patients was described in Supplementary Results, Supplementary Data **6,**  Supplementary Data 6
Genes (183): ABLIM1 ACTN1 AIF1 ALKBH7 APBA2 APBB1 ARHGAP45 ARMH1 ATM BACH2 BEX4 BNIP3 BTF3 C1orf162 CAMK4 CARS1 CCND3 CCR7 CD55 CD8B CHCHD3 CHMP7 CLEC11A COX4I1 CRLF3 CRTAM CYTIP EEF1A1 EEF1B2 EEF1G EEF2 EIF2S3 EIF3E EIF3H EIF3L EIF4B FAM107B FBL FCMR FLT3LG FOXP1 GIMAP1 GIMAP7 GYPC IL7R IMPDH2 ITGA6 KLF2 LDHB LDLRAP1 LEF1 LEPROTL1 LIMD2 LRRN3 LSR MAL MAML2 MCUB MGAT4A MT-ATP6 MT-CO3 MT-ND3 MT-ND4 MT-ND4L MT1F MT1X MYC NAA16 NACA NBEAL1 NDFIP1 NELL2 NFKB1 NOP53 NOSIP NPM1 NT5E NUCB2 PABPC1 PDE3B PDK1 PECAM1 PIK3CD PIK3IP1 PLAC8 PRMT2 RACK1 RASA3 RASGRP2 RBL2 RCAN3 RETREG1 RGS10 RIPOR2 RPL10 RPL10A RPL11 RPL12 RPL13 RPL13A RPL14 RPL15 RPL17 RPL18 RPL18A RPL19 RPL21 RPL22 RPL23A RPL24 RPL26 RPL27 RPL27A RPL29 RPL3 RPL30 RPL31 RPL32 RPL34 RPL35A RPL36 RPL36A RPL37 RPL37A RPL38 RPL39 RPL4 RPL5 RPL7 RPL7A RPL8 RPL9 RPLP0 RPLP1 RPLP2 RPS10 RPS12 RPS13 RPS14 RPS15 RPS15A RPS16 RPS18 RPS2 RPS20 RPS21 RPS23 RPS25 RPS27A RPS28 RPS3 RPS3A RPS4X RPS5 RPS6 RPS8 RPS9 RPSA RSL1D1 S100B SARAF SATB1 SELL SERINC5 SH3YL1 SMDT1 SNRK SPINT2 STK17A STMN3 TCF7 TGFBR2 TLE5 TMEM123 TMIGD2 TPT1 TRABD2A TXK TXNIP USP11 UXT WHAMM YBX3
